Paper: PMC11439634
Source: Rummagene, which extracts columns of genes from supplementary tables. Genes are given as human symbols even where the study used another organism, and not in the table's order.

Column: jrd-31-4-200-supple.pdf-0-Unnamed_5
Genes (17): FAM174A PRDM1 STAT4 IL12RB2 PTTG1 TNIP1 SPMIP7 BLTP3A FAP TNFSF4 IKBKE FCGR2C DGKQ NCF2 TIMMDC1 BANK1 TNFAIP3

Column: jrd-31-4-200-supple.pdf-1-KCP
Genes (23): IRF8 SMPD3 ATXN2 WDFY4 RABGAP1L IKBKB SSBP4 TYK2 MTF1 RERE RSBN1 PDHX CLEC16A PLLP FCRL5 TMEM86B FAM167A PTPRC SLC15A4 CD58 IRAK1 UBE2L3 C1QTNF12

Column: jrd-31-4-200-supple.pdf-2-SPRED2
Genes (18): TEAD2 TRAF3 CDH23 ARHGAP15 TET3 ATXN1 RASGRP1 CSK JAK2 VDAC1 ARID5B LPP FAM193A ACAP1 ERBB4 OVOL1 ZNF365 BACH2

Column: jrd-31-4-200-supple.pdf-4-AFF1
Genes (23): DSE DRAM1 LEF1 TPCN2 TERT FNIP1 FCHSD2 IPCEF1 IRF1 BBIP1 STIM1 ANKRD16 HIP1 GTF2H1 IFNA14 CDKN1B MFHAS1 DDX6 STN1 CPNE5 TRAPPC11 NCOA2 PARP11

Column: jrd-31-4-200-supple.pdf-5-LOC101928416
Genes (22): MAF LRRK1 ARID3A CD226 SIGLEC5 PRKCB MAP1LC3B PRPS2 RPL3 NBDY ELF1 CNEP1R1 USP18 GPR173 LYST IRF3 ZNF629 CSNK2A2 C3 AHNAK2 NFATC1 MAMLD1
